Gene lists read by software from the paper's tables and supplementary files (Rummagene). Names were converted to human gene symbols, whatever the organism studied; row order is not kept.

Genes (510): TRIM23 GRK5 ZNF141 WEE1 LPO CTNND2 FZD5 PPIG SRM NEK4 RNASE2 SSX3 VRK1 ZNF212 DHODH STAG1 SOD2 UMPS CHRNA4 ABCC6 THOC1 WASHC5 RIN1 PEX12 STIL LIMK1 SUOX GP1BB COIL ITSN1 SP100 MPHOSPH9 ACTA1 BTN3A2 MTFR1 GINS1 ADAM17 ABCE1 PTPRB SPINK2 TRPC3 SGCG PRDM2 F8 TNK1 GALNT1 LRRC41 POLA1 STAT5B ENOX2 PCGF2 SOAT1 CHRNE EXOSC10 PGGT1B IFRD2 IL15 KPNA3 USP6NL RECQL EEA1 BOP1 SCN4A S100A1 GLMN SH3BGR CRADD TNNI2 PTS FBP2 PGAM2 TBR1 GABRB1 WRN NR0B1 DUSP9 NDUFA5 SPAG1 SMAD6 CEBPG OMG SMN1 MTAP MYBL1 SLCO1A2 FMR1 PFKFB1 TGFB3 RXRG TPP2 NEUROD1 FOXK2 SGCB HIVEP1 TOP2B DMAC2L UCP3 NR2C2 CPOX CALB1 NAPG ACTN3 EXTL1 WASF1 DDX10 FRY RLF TIMM44 PEX13 RIT2 HK2 IDE TNNT1 CACNA1S NUP98 TEK TDG DAZL AGA RAB9A GYS1 OSBP MYH6 GAD2 HRC RFC2 CKM ME1 CD58 MYOM1 NPRL3 MAGEA9 CACNA2D1 TLE1 NFYB GLIPR1 DDX21 AQP1 SPINK1 HNF4A NEK3 PRKCA HLA-G PIGA ETFDH CPSF6 PRKG1 ZNF45 APPBP2 MED21 LMAN1 MAPK12 GNS P4HA1 ACYP1 IL17A NTF4 TLR4 CACNG1 MPP3 TNNC2 LIMS1 RGS6 HLA-E MAP3K5 TBCE ZNF174 APC EFNA5 ANK1 IL18R1 TMEM11 HBG2 RAB32 UROD AMPD3 EFTUD2 CDH4 ATP6V1C1 IFNG PHKB EDNRB INSR APBB2 XPA DUSP3 HMGA2 ADCY2 TTK MAGEA10 ABI2 IL3 BPHL ZBTB14 PRL EIF4G1 CCL2 DBT MPZ TIAL1 PNMT KPNA4 TYRP1 LPCAT3 ZBTB17 TPMT PYGM SLC2A5 KIF1A TERF2 SERPINI1 SMPDL3A CASR FSHR VAMP2 FGF1 CHRM5 TAF13 RGS7 RNF2 TNNI3 COG2 DVL1 MYF6 UCHL1 PRKG2 TGFB2 RBBP5 MASP1 GLRB SMARCD3 PTPN21 ZNF136 HSPB2 ITGB6 GUCY1A2 NEB HIPK3 KCTD2 DCTN6 RPL3L PPP1R2 IL6R ANKRD1 POU1F1 KCNJ2 CCL13 TNNI1 ATP2B3 SLC5A5 HAAO PEX7 LOX SMR3A MYH8 ZNF33B CCDC106 CASP3 CUL5 SIAH1 CLTCL1 SLN DRD2 ARG2 AGPS MYL3 ZNF177 MLLT10 UBE3C MNDA HAPLN1 PRPS1 MEF2A IL36R FGF7 DLGAP5 ACYP2 CCNC NMT1 DRD4 MYH7 ATF1 CRK RDX BTN3A1 FHL3 BAAT PRPF18 ABHD2 GATD3 COX6A2 MARK2 IGF2BP3 CYP2J2 PTPRU SNTA1 VAT1 MRPL19 TFDP2 TPD52 CSTF1 QPCT CA4 CCL8 SLC29A2 MRE11 TSC1 MAN2C1 PSG1 DELE1 CA3 VIPR2 DHPS HNRNPA1 CELF1 PPA2 NNT PKIA SGCA SMAD5 ARL4D KEAP1 CLCN6 ZNF135 NEDD4 SEC23A NTRK2 ZFX GABRB3 XRCC4 NR6A1 COL19A1 MTM1 RAB40B TNFRSF17 PON1 BMS1 PMP2 TCF15 LIG4 ITGA2B GGH C1D CD38 RPGR CCR5 PRG4 CLP1 GNAI1 SCARF1 GK CENPA CLDN5 PDE4A LGALS8 ARID4A IL1A VAMP1 TNFRSF11B EIF4E ACADSB NUP160 PDE1C POMZP3 PPP1R3A FASLG COMP PTHLH POLR3D ORC2 STRN PRP4K TMOD1 NOTCH3 TAF4 CHERP ACTN2 ACVR2A TMEM187 SLC12A4 MAGI1 PIP4K2B MTERF1 ARID5A TARBP1 LEP TBC1D22A CUL2 DYRK1A MAP2K4 NKX2-5 PITX2 STX3 RCAN1 CDC27 PTPN11 DENND4A IVD FGF6 CHRNA1 RNF5 GPT ZNF268 PHKG1 BMP6 ACADS PSEN2 ZNF24 AKAP6 VPS45 NDUFB7 SUMO1 MAP2 ACTR1A RRAD KCNAB1 NOTCH4 CARTPT LEFTY2 MYBPC1 CTH CHRNB1 FGF2 HIBCH COX17 HSPA13 LSS PIK3R1 ANOS1 TMPO HTN1 NTRK1 MN1 ONECUT1 NFATC3 MLLT3 TIA1 KRAS NR3C2 CHGB RREB1 MDM4 ST3GAL1 CETP ECPAS CPD NF1 IL12RB2 PHKA1 BCKDHB CD70 RB1CC1 RAB2A INPP5A ALX1 CDH6 DLG1 TFPI2 MAGEA11 RANBP2 MYOG MAPKAPK2 KDSR UBE2K TERF1 HOXA9 CXCL5 PVALB STS TRDN ART3 SGCD COL1A2 CYB561 BPGM CREB1 CHRNA3 CPT1B PPID MYH3 TIMP4 ABCC2 ME3 ZNF197 DUSP7 PLP1 TEAD4 TPM2 COPS2 ENO3 KCNB1 NMB NHLH1 PRKAA2 VEGFA POLR2C SNRPD1 SCARB2 TNFRSF9 EMC1 MLANA LZTR1 BMPR1B HOXA4 ZBTB18 KRT16 PPARA RAD52 FAP MYBPH
Column: pone.0046784.s001.xls-Sheet1-Unnamed_11
Caption: and the names of all groups of genes are listed in Table 1 and **Table S1**  List of houskeeping and tissue-specific genes. (XLS)(XLS)  Click here for additional data file

Genes (102): PTGER3 TRIM23 IFT88 NHERF2 CDK11B LHFPL2 P4HA1 THOC1 FGF7 PSG1 PTMS RYK FSHR DCTN6 HIVEP2 NOTCH4 GLIPR1 ROR2 XPA CBL LEFTY2 PTPRR KDSR PTPRM C1D HOXD3 VEGFA KCNMA1 SPAG8 TBX2 PPIG CD58 RO60 PPID ABI2 TERF1 TTK NTRK3 PRL HPCAL1 DDX10 PSG6 ZNF177 TARBP1 MFAP5 TMOD1 PIK3R1 DFFA STRN RAB2A PTPN21 UPK1A PSG11 PLD1 HNRNPA1 PROCR DMPK WEE1 TAF4 PLP1 BAK1 AHDC1 KIF11 OSBP SEC23A ATP6V1C1 TGM2 BCHE ACYP1 ZNF141 HAAO SLC18A2 NFX1 FMO1 CD200 MPHOSPH9 MDM4 UBE3C EPS8 COL2A1 COL4A6 PGM5 MLANA KAT5 THRA KEAP1 ZFX ZNF33B HBG2 ALDH5A1 PRP4K ME3 MAPK10 GNAI1 PMP2 BMP1 FAP PPFIA1 FMR1 KCNB1 DRD2 UBE2K
Column: pone.0046784.s001.xls-Sheet1-Unnamed_12
Caption: and the names of all groups of genes are listed in Table 1 and **Table S1**  List of houskeeping and tissue-specific genes. (XLS)(XLS)  Click here for additional data file

Genes (227): OMD CHERP SMARCB1 MSH3 PLA2G5 SLC18A2 PEG3 CPA1 VLDLR LHFPL2 CD58 ZNF136 THRA TNFRSF11B BMS1 TAF1B NR4A3 KRT12 CTF1 FSHR OXTR IDS NFKB2 ENPP1 RAB40B REN PSMD5 MTF1 EGFR FMO1 RAB32 PCSK2 RAB9A BTG2 INS RPA3 RUNX1 TMEM187 RGN HIVEP1 FMR1 MARK3 VIPR2 RIT2 NID2 MAP3K11 CRHR2 TAF6 ARSL ZFX GTF2F1 NFATC1 PMCH PPID MAMLD1 ERF GABRA5 TPP2 CLCN6 PEX13 ERCC3 FOXO1 GAD2 IVD PRP4K POMZP3 GNAI1 RANBP2 KPNA5 DLGAP5 THOC1 RAB5A NFATC3 TUSC3 TFPI2 STAG1 ABI2 LMAN1 RCN2 MPP3 GATA6 MN1 CHRM5 HNRNPA1 ZNF22 XPA ILF3 PENK MTFR1 TAF4 EXOSC10 CASP9 WASF1 DHPS RASA2 ATP6V1C1 PRKACA CPSF6 PDK4 SMAD5 NR0B1 APPBP2 ZNF177 HERC2 ARID4A TRIM23 PLSCR1 P4HA1 ADRB3 HAAO CTRL NHLH2 NOTCH4 INSR RBBP6 MAP3K5 SKP2 MEF2A PPA2 RAB2A GABRB1 FGF7 RLF TSC1 HIBCH RO60 GTF2H1 NR3C2 DUSP9 KDSR NR5A1 GINS1 LIMK1 CTH PPIG DCTN6 DSC3 MOBP FASLG ITGAV GRSF1 STRN AHDC1 KCNAB1 NFX1 CHN2 PEX7 TERF1 TMOD1 TIA1 ST8SIA1 KIF1A CELA1 ACYP1 GSTM5 UBE3C IFT88 GRK5 PIGA PIK3R4 CCL7 DENND4A CD200 COG2 SH3BP2 HTR2A TMED1 SMR3B CDH2 DDX17 SHROOM2 PLA2G1B CREB1 LEFTY2 MAGEA9 MXI1 ENOX2 NTRK2 NTF3 RREB1 MAGEA2 KIF20B ATF2 AMHR2 EGR2 KIT KMT2A DFFA SERINC3 GRIN1 ZNF84 UBXN8 AMY2B PNLIP IFNG PIK3R1 C1D TAF5 CEL CTRB1 CRYGC NUP160 SEC23A LOX POLA1 LGALS8 IGFBP5 RB1CC1 INHA CHGB SDF2 PHKB TDG ZNF24 SLC4A3 RNF5 SLC23A2 SCN7A TMF1 F8 PCYT1A CSDC2 GSTM3 GDI1 ATM CPZ CALB1
Column: pone.0046784.s001.xls-Sheet1-Unnamed_13
Caption: and the names of all groups of genes are listed in Table 1 and **Table S1**  List of houskeeping and tissue-specific genes. (XLS)(XLS)  Click here for additional data file

Genes (104): ORC2 KCNAB1 HSD17B1 PEX13 NR0B1 STX3 PEX5 HAPLN1 HERC2 LOX KISS1 TWIST1 CTH C3AR1 FOXO4 PSG1 SMR3B SMPDL3A KEAP1 PAPPA HGF PHLDA2 IL33R LGALS8 DUSP9 CCK GNAI1 TARBP1 MPP3 ADAM17 PSG6 PGF DAZL APPBP2 EGFR MAGEA11 STRN INHBA AHDC1 TAF4 TUSC3 CYP19A1 FMR1 EDNRB PLA2G5 RAB32 CGA PRG2 CHRNE SLC31A2 TFDP2 SIAH1 AMELY CMKLR2 MAP2K4 GPC3 NFATC1 PLCB3 CCNE1 GRK5 ZNF33B TSC1 HNRNPA1 STS ST3GAL4 MTFR1 NHLH2 HBG1 HTN1 CRH GH2 BPGM PTPN21 RBBP6 TPD52 COL19A1 TEK RXRG RREB1 COL4A2 TFPI2 MAP3K11 PSG11 PTPRB ERCC4 HSD3B1 BMP1 NFKB2 PPID NOTCH4 RAB27B PIGA IDS IGF2BP3 RNF5 CASP3 ARHGDIG MLLT3 ALPI TMEM187 PHKB BMS1 USP6NL DCTN6
Column: pone.0046784.s001.xls-Sheet1-Unnamed_14
Caption: and the names of all groups of genes are listed in Table 1 and **Table S1**  List of houskeeping and tissue-specific genes. (XLS)(XLS)  Click here for additional data file

Genes (617): IL11 ABI2 INSR PLSCR1 TPP2 PPIG CD47 ARID5A VAMP2 JARID2 FOXK2 SMARCD3 STS ROR2 GTF2F1 MAP2K4 PTPRG BMPR1B RO60 OSBP PPID DRD2 KCTD2 NUP160 LSS GAGE1 ERF CPOX DELE1 NOTCH3 TMPO IL15 ANOS1 KCNMA1 NSG1 PMCH MTM1 PPA2 RAB2A STAT5B RPGR KRR1 ACYP2 NFATC3 BMP5 SLC33A1 CASP3 ABCC2 INPP5A ARVCF PPFIA1 VIPR1 ALX1 PIK3R1 MAN2C1 BAK1 TLE1 ENO2 CCRL2 TCEA2 IVD CLP1 ST3GAL1 MAP3K11 EPHA7 CRADD LLGL1 ATM LPCAT3 GABRB1 NHERF2 PRKD1 UBE2K CCK CPD AGPS GPM6A TMOD1 P3H3 CHAF1A ZNF75D GGH MTAP NTF4 PCGF2 NELL1 ADRB3 SLC18A2 NOTCH4 DDX10 HIBCH CLN3 ZNF174 POLA1 NR2C2 MARK2 COG2 GGT5 IGF2BP3 DUSP8 IFT88 ATP6V1C1 IDE OMD PHKG1 KPNA4 CCNC COX17 MSMO1 AVL9 NNT ZNF212 SLC14A1 RGS7 DHPS GRK5 VAT1 CSTF2 EXTL2 EXOSC10 TSC1 GCDH PGGT1B IFRD2 GALNS ACVR2A CITED1 UCHL1 RANBP2 TDG ZNF33B FGF1 PTHLH ITGA3 PPAT PCSK1 LRRC41 PPP1R2 RXRG SGCB PCNA CHRNA7 UMPS TK2 HLF RAD50 EXOSC9 ELK3 ZNF177 STX3 GK DPP4 CHRM5 SMAD6 TLE3 HNRNPA1 CXCL5 CRISP2 PTS ABL2 TERF1 LST1 CRK PSEN2 RABEP1 PRKG1 ACP3 DENND4A BTN3A2 SLC16A2 WEE1 EPYC PLA2G7 RAG2 TGFB3 BTC FMR1 CACNB2 MPZ RBBP5 MYB APBB2 TUBG1 CD38 GPA33 FMO5 FST MRE11 BMAL1 SMPDL3A NEK3 PNMT TFCP2 MSMB TAF13 PPP2R5D CPT2 F8 COL2A1 FCAR CDK11B ACADSB PTAFR RB1CC1 PEX13 TMEM11 ZBTB17 LEP DHODH PTPN2 DGKQ TFDP2 FLT3LG NTF3 NEK4 ZNF184 NDUFA5 PIGK ACYP1 CCDC106 LDHC PTPN11 LHFPL2 HLA-DQB1 NAB1 LIMK1 GALNT1 MFAP2 LIG1 ELN LCAT HIPK3 TOMM34 BOP1 FRY RAB40B SPOCK1 RAE1 FXYD3 TRAF5 ST14 GNAI1 CPSF6 GYPE PAPPA SRSF6 S100A5 P4HA1 GINS1 SCARF1 ZBTB14 STAM AP3M2 CHGB ZFX ARID4A CCL2 USP6NL QPCT CHRNA3 ZNF24 SUMO1 FGF2 LOX CYP3A7 LIG4 CENPA ATXN3 UROD P2RY10 DBT RREB1 PRKCA PIGA ADSS2 PTX3 KCNQ2 PLA2G5 GET1 FSHR DUSP9 RABIF SPINK1 ST8SIA1 UBE3C CCDC6 KIF20B MPHOSPH9 P2RX3 TARBP1 BCKDHB CARTPT HSPA13 BIK IFI6 TNFRSF11B SLC12A4 ZNF45 STAG1 HFE NEFH SLC25A1 PTPN9 AGA IL13RA2 BET1 WASHC5 COIL POMZP3 TLR4 EFEMP1 MCM2 PHKB COMP SERPINF1 PLP1 TIMP4 EPHB1 FGD1 CUL2 VPS41 BGLAP STIL P3H4 NFKB2 SNRPD1 ME3 SH3BP2 CARS1 U2AF2 CSTF1 EFTUD2 PEX7 TEK CADPS EIF4G1 AHDC1 FCGR1A FCGR2A STK3 POLR2C PTGFR NHLH1 RAB3B CHKA WASF1 RECQL NFX1 BMP1 TIAL1 EDNRB C1D LMAN2 ZNF7 RBBP6 PEX19 TRIM23 TMED1 MT1A CLCN6 NTRK2 NR3C2 ALPI GIT2 NTHL1 DCTN6 ONECUT1 CUL4B SMARCB1 RIT1 TBX2 SLC25A16 ITPKA VEGFA ZNF141 LMAN1 ATF1 EDN1 RFC3 PHKA1 BTN3A1 DRD1 BPHL ZNF80 IGF1R ABCE1 SMN1 ALKBH1 ADAM17 KRAS KCNAB1 ARG2 SPAG1 EIF4E ITPR2 HAPLN1 TERF2 RFC2 KMT2A ARHGEF16 MS4A2 APC RNASEL BTN2A1 PC ENOX2 CASP2 EZH2 BCHE EGR2 ECPAS ABL1 CUL5 CX3CL1 MTF1 IDS ELK4 CDH2 SCN7A CALM2 RNF5 DFFA SCARB2 PLCG1 SRM AMPD3 SEMG1 ZNF268 STRN BRPF1 CSF2 RAB27B PRP4K CD40LG SIAH1 BAAT FAS CHERP POLD3 FGF7 GCG LZTR1 PTMS KCNJ3 MLLT3 BMP6 ZKSCAN8 CTBS ZNF136 PCYT1A SCG2 GNS VIPR2 MLLT10 NFYB ZNF140 EMC1 MAP3K5 NAPG GATA3 POU1F1 DDX21 TCTA KEAP1 ZNF135 THOC1 PRKG2 RGN LGALS8 POU4F1 RLF CBLN1 PTPRD ITGB4 VRK1 GLIPR1 RAB9A MLANA ME1 COPS2 SUOX SELE NHLH2 TUSC3 KDSR PITX2 PRPF18 CTNND2 PFDN4 CD72 HIVEP1 KLK2 CNGA1 HLA-E CYB561 MMP13 MAP7 GCNT2 NUP98 KCNJ8 NRF1 FOLH1 ERCC8 GLRB PTPRS TTK TEP1 CEBPG RB1 PDE1C BPGM CLCN3 WRN TBCE NKX3-1 CD8A TAC1 ARHGAP5 SYT1 GBA1 PTPRU TMEM187 RIN1 KAT5 ACSM3 KIT PAFAH2 ABCC8 SPR TIA1 TGFB2 PGF CDH6 CD58 C3AR1 ABHD2 CREB1 PSMD5 FAAH DCLRE1A IL1A HAAO PDE6B CNR1 INPP5B OXTR TIAM1 MMRN1 PIK3R2 PEX12 TNK1 SI TLE2 CCL13 SEC23A GFER NEDD4 RCAN1 RAB32 GYS1 PMP2 TPD52 AXL HMGA2 MAGEA11 PSG1 ZNF22 SRD5A2 MDM4 RLN2 TOP1 BMS1 CPT1B THRA MIPEP PKP2 EGFR MRPL19 SLC1A1 NINJ1 PRIM1 SLC29A2 CRYM XPA CDS1 MYL3 THOP1 MYBL1 SLC2A5 BDKRB1 MPP3 APPBP2 MAP2K5 IL6R MTERF1 RGS6 CYP24A1 HLA-DPB1 RARRES1 TOP2B RLN1 IFNG TEF MTFR1 PPARD TMF1 INHBA BGN SERPINI1 MYO5A ALDH18A1 MLC1 AKAP6 CAMK1 DAZ1 SOAT1 TAF4
Column: pone.0046784.s001.xls-Sheet1-Unnamed_15
Caption: and the names of all groups of genes are listed in Table 1 and **Table S1**  List of houskeeping and tissue-specific genes. (XLS)(XLS)  Click here for additional data file

Genes (31): PLAGL1 AQP4 ERBB4 MERTK SCAF11 FUT5 AVPR1A HOXB3 MR1 IFNAR1 RASL10A KCNQ1 NEK2 TRHR YAP1 CCKBR SPN NPR1 CASR ATP4A ZNF239 RAP1GAP ATP4B CTSE TFF2 CALCR SST IL2 CRY1 ADRA1A SLC12A2
Column: pone.0046784.s001.xls-Sheet1-Unnamed_16
Caption: and the names of all groups of genes are listed in Table 1 and **Table S1**  List of houskeeping and tissue-specific genes. (XLS)(XLS)  Click here for additional data file

Genes (23): CHRNG STAT1 TCOF1 RB1 CRABP1 MAGEA12 DAXX CR1 RELB TCN2 AKT2 MOG ADRB3 B4GALT1 USF1 ANGPT1 PDE6A NOS3 TFAM CR2 FRZB POU2AF1 RNF144A
Column: pone.0046784.s001.xls-Sheet1-Unnamed_17
Caption: and the names of all groups of genes are listed in Table 1 and **Table S1**  List of houskeeping and tissue-specific genes. (XLS)(XLS)  Click here for additional data file

Genes (25): SNAP25 NCAM1 IFI35 INHA CHRNA5 SPTA1 CD180 DMD IRF4 TSPY1 POU5F1 PTPRZ1 PKMYT1 MEOX2 IFIT1 SYT5 TWIST1 CYP17A1 FOLR2 UBTF TNFSF4 NPY1R NFE2 CEACAM4 CCL19
Column: pone.0046784.s001.xls-Sheet1-Unnamed_18
Caption: and the names of all groups of genes are listed in Table 1 and **Table S1**  List of houskeeping and tissue-specific genes. (XLS)(XLS)  Click here for additional data file

Genes (159): IL11 COMP CSF2 ME1 RXRG MST1R IDE LTB4R TWIST1 CSTF1 IL36R DEFA6 TARBP1 MPL TEAD4 DAZ1 DDX21 NOTCH4 KIF1A RAB28 GRIN2C BMP7 SLC11A2 PHYHIP MAP3K11 GET3 TIAL1 VAT1 PEX7 KIAA1549L AIMP2 PPP2R5D KRT83 CHGA S100A3 SLC15A1 TTK CPT1B GRM8 ATP6V1C1 GPT EDN1 FGF4 HOXA9 EGFR MCM2 UBE3C FURIN LPCAT3 FMO1 AMELY LSS DSG1 CCL4 CA6 PCYT1A WASHC5 HLA-G QPCT HAL TYR PMEL MPP3 BPHL PSG6 PITX2 SEMA3F TROAP XPA CX3CL1 WEE1 CIITA KCTD2 PGGT1B SLC5A1 TFAP2A ATP1B2 FUT1 DFFA CD47 DHFR CHRNB2 ITPR3 KAT5 SLCO1A2 EZH2 NFATC1 STIL MLANA HNRNPA1 NFX1 BMS1 MAP2K5 MPZ NTRK2 EXOSC10 ITGB4 JARID2 RAD9A PEX13 TCHH KRT81 PHKG1 BRPF1 RBBP6 GYS1 PDCD11 RNF5 SOX9 TMOD1 UGT2B15 RIN1 SFSWAP KRT86 CYB561 MCM4 NAPG RAB40B ACOT7 ST14 SCAP ABHD2 CHGB BOP1 KRT85 DCT EPHB3 NMB TYRP1 GCDH DHPS TBCE THRSP CHI3L1 PLP1 MECOM TUBA4A TMEM187 MSMO1 EIF4G1 DSC1 EDNRB HTR3A BDH1 GATA3 MN1 PDE6B STS RAB32 RAB9A NEK4 GGH KLK6 CEBPG RORA SIM2 CLP1 SMR3A GRK5
Column: pone.0046784.s001.xls-Sheet1-Unnamed_19
Caption: and the names of all groups of genes are listed in Table 1 and **Table S1**  List of houskeeping and tissue-specific genes. (XLS)(XLS)  Click here for additional data file

Paper: PMC3474797 (part 2 of 2)
